Gene lists read by software from the paper's tables and supplementary files (Rummagene). Names were converted to human gene symbols, whatever the organism studied; row order is not kept.

Genes (595): AAAS ABCE1 ABL2 ADAM17 ADAR AGER AIP AKT1 AKT2 AKT3 ALOX5 ANXA1 ANXA2 APP ARF1 ARIH1 ATF1 ATF2 B2M BATF BCL2 BCL2L1 BCL2L11 BCL6 BIRC2 BIRC3 BLNK BRWD1 BST2 BTRC CAMK2A CAMK2B CAMK2D CAMK2G CANX CAPZA1 CASP1 CASP3 CBL CCL2 CCL20 CCL22 CCL3L1 CCL5 CCND1 CCR2 CCR5 CD27 CD36 CD4 CD40 CD40LG CD44 CD70 CD80 CD86 CDC42 CDKN1A CDKN1B CEBPD CFL1 CHUK CIITA CISH CLCF1 CNN2 COL1A2 CREB1 CRK CRKL CRLF1 CSF1 CSF1R CSF2 CSF2RB CSF3R CSK CTF1 CUL1 CUL5 CXCL1 CXCL8 DUSP3 DUSP4 DUSP6 DUSP7 EBI3 EDA EDA2R EDARADD EGR1 EIF2AK2 EIF4A2 EIF4A3 EIF4E EIF4E2 EIF4E3 EIF4G1 EIF4G2 EIF4G3 ELK1 F13A1 FASLG FBXW11 FGF2 FLNA FLNB FLT3 FLT3LG FN1 FOS FOXO1 FOXO3 FSCN1 FYN GAB2 GATA3 GBP1 GBP2 GBP3 GBP4 GBP5 GBP6 GHR GRAP2 GRB10 GRB2 GSDMD GSTO1 HAVCR2 HCK HERC5 HFE HGF HIF1A HLA-A HLA-B HLA-C HLA-DPA1 HLA-DPB1 HLA-DQA1 HLA-DQA2 HLA-DQB1 HLA-DQB2 HLA-DRA HLA-DRB1 HLA-DRB5 HLA-E HLA-F HMGB1 HMOX1 HNRNPA2B1 HNRNPDL HNRNPF HRAS HSP90AA1 HSP90B1 HSPA8 HSPA9 ICAM1 IFI27 IFI30 IFI35 IFI6 IFIT1 IFIT3 IFIT5 IFITM1 IFITM2 IFITM3 IFNA2 IFNAR1 IFNAR2 IFNG IFNGR1 IFNGR2 IFNL1 IFNLR1 IKBKB IKBKG IL10 IL10RA IL10RB IL11 IL11RA IL12B IL12RB1 IL13 IL13RA1 IL13RA2 IL15 IL15RA IL16 IL17RA IL17RB IL17RC IL18 IL18BP IL18R1 IL18RAP IL1A IL1B IL1R1 IL1R2 IL1RAP IL1RAPL1 IL1RN IL20RA IL20RB IL21R IL22 IL22RA2 IL23A IL23R IL24 IL26 IL27RA IL2RA IL2RB IL2RG IL32 IL33 IL33R IL34 IL36G IL4R IL5RA IL6R IL6ST IL7 IL7R INPP5D INPPL1 IP6K2 IRAK1 IRAK2 IRAK3 IRAK4 IRF1 IRF2 IRF3 IRF4 IRF5 IRF6 IRF7 IRF8 IRF9 IRS1 IRS2 ISG15 ISG20 ITGAM ITGAX ITGB1 ITGB2 JAK1 JAK2 JAK3 JUN JUNB KPNA1 KPNA2 KPNA3 KPNA4 KPNA5 KPNA7 KPNB1 KRAS LAMA5 LCK LCN2 LCP1 LGALS9 LIF LIFR LMNB1 LTA LTB LTBR LYN MAP2K1 MAP2K3 MAP2K4 MAP2K6 MAP2K7 MAP3K14 MAP3K3 MAP3K7 MAP3K8 MAPK1 MAPK10 MAPK11 MAPK14 MAPK3 MAPK7 MAPK8 MAPK9 MAPKAPK2 MAPKAPK3 MCL1 MEF2A MEF2C MID1 MIF MMP1 MMP2 MMP3 MSN MT2A MTAP MUC1 MX1 MX2 MYC MYD88 NANOG NCAM1 NDC1 NDN NEDD4 NFKB1 NFKB2 NFKBIA NFKBIB NKIRAS1 NKIRAS2 NOD1 NOD2 NOS2 NRAS NUP107 NUP133 NUP153 NUP155 NUP160 NUP188 NUP205 NUP210 NUP214 NUP35 NUP37 NUP43 NUP50 NUP54 NUP58 NUP62 NUP85 NUP88 NUP93 NUP98 OAS1 OAS2 OAS3 OASL OPRM1 OSM OSMR P4HB PAK2 PDCD4 PDE12 PELI1 PELI2 PELI3 PIAS1 PIK3CA PIK3CB PIK3CD PIK3R1 PIK3R2 PIK3R3 PIM1 PIN1 PITPNA PLCG1 PML POM121 POM121C POMC POU2F1 PPIA PPM1B PPP2CA PPP2CB PPP2R1A PPP2R1B PPP2R5D PRKACA PRKCD PRLR PSMA1 PSMA2 PSMA3 PSMA4 PSMA5 PSMA6 PSMA7 PSMB1 PSMB10 PSMB2 PSMB3 PSMB4 PSMB5 PSMB6 PSMB7 PSMB8 PSMB9 PSMC1 PSMC2 PSMC3 PSMC4 PSMC5 PSMC6 PSMD1 PSMD10 PSMD11 PSMD12 PSMD13 PSMD14 PSMD2 PSMD3 PSMD4 PSMD5 PSMD6 PSMD7 PSMD8 PSMD9 PSME1 PSME2 PSME3 PSME4 PSMF1 PTAFR PTGS2 PTK2B PTPN1 PTPN11 PTPN12 PTPN13 PTPN14 PTPN18 PTPN2 PTPN23 PTPN4 PTPN6 PTPN7 PTPN9 PTPRJ PTPRZ1 RAE1 RALA RANBP2 RAP1B RAPGEF1 RBX1 RELA RELB RHOU RIGI RIPK2 RNASEL RNF7 RORA RORC RPLP0 RPS27A RPS6KA1 RPS6KA2 RPS6KA3 RPS6KA5 RSAD2 S100A12 S100B S1PR1 SAA1 SAMHD1 SDC1 SEC13 SEH1L SERPINB2 SH2B1 SH2B3 SHC1 SIGIRR SKP1 SLA SLA2 SMAD3 SMARCA4 SNAP25 SNRPA1 SOCS1 SOCS2 SOCS3 SOCS5 SOCS6 SOD1 SOD2 SOS1 SOS2 SP100 SQSTM1 STAT1 STAT2 STAT3 STAT4 STAT5A STAT5B STAT6 STX1A STX3 STX4 STXBP2 SUMO1 SYK TAB1 TAB2 TAB3 TALDO1 TBK1 TCP1 TEC TGFB1 TIMP1 TNF TNFRSF11A TNFRSF11B TNFRSF12A TNFRSF13B TNFRSF13C TNFRSF14 TNFRSF17 TNFRSF18 TNFRSF1A TNFRSF1B TNFRSF25 TNFRSF4 TNFRSF9 TNFSF11 TNFSF12 TNFSF13B TNFSF14 TNFSF15 TNFSF4 TNFSF8 TNFSF9 TNIP2 TOLLIP TP53 TPR TRAF2 TRAF3 TRAF6 TRIM14 TRIM2 TRIM21 TRIM22 TRIM25 TRIM26 TRIM3 TRIM31 TRIM35 TRIM38 TRIM45 TRIM46 TRIM5 TRIM62 TRIM68 TRIM8 TWIST1 TXLNA TYK2 UBA3 UBA52 UBA7 UBB UBC UBE2D1 UBE2D2 UBE2D3 UBE2E1 UBE2L6 UBE2M UBE2N USP18 VAMP2 VAV1 VCAM1 VEGFA VIM VRK3 XAF1 YES1 YWHAZ ZEB1
Column: 41467_2025_56493_MOESM3_ESM.xlsx-REACTOME_CYTOKINE_SIGNALING_IN-SYMBOL

Genes (174): AAAS ABCE1 ADAR ARIH1 B2M BST2 CAMK2A CAMK2B CAMK2D CAMK2G CD44 CIITA EGR1 EIF2AK2 EIF4A2 EIF4A3 EIF4E EIF4E2 EIF4E3 EIF4G1 EIF4G2 EIF4G3 FLNA FLNB GBP1 GBP2 GBP3 GBP4 GBP5 GBP6 HERC5 HFE HLA-A HLA-B HLA-C HLA-DPA1 HLA-DPB1 HLA-DQA1 HLA-DQA2 HLA-DQB1 HLA-DQB2 HLA-DRA HLA-DRB1 HLA-DRB5 HLA-E HLA-F ICAM1 IFI27 IFI30 IFI35 IFI6 IFIT1 IFIT3 IFIT5 IFITM1 IFITM2 IFITM3 IFNA2 IFNAR1 IFNAR2 IFNG IFNGR1 IFNGR2 IP6K2 IRF1 IRF2 IRF3 IRF4 IRF5 IRF6 IRF7 IRF8 IRF9 ISG15 ISG20 JAK1 JAK2 KPNA1 KPNA2 KPNA3 KPNA4 KPNA5 KPNA7 KPNB1 MAPK3 MID1 MT2A MX1 MX2 NCAM1 NDC1 NEDD4 NUP107 NUP133 NUP153 NUP155 NUP160 NUP188 NUP205 NUP210 NUP214 NUP35 NUP37 NUP43 NUP50 NUP54 NUP58 NUP62 NUP85 NUP88 NUP93 NUP98 OAS1 OAS2 OAS3 OASL PDE12 PIAS1 PIN1 PLCG1 PML POM121 POM121C PPM1B PRKCD PSMB8 PTAFR PTPN1 PTPN11 PTPN2 PTPN6 RAE1 RANBP2 RIGI RNASEL RPS27A RSAD2 SAMHD1 SEC13 SEH1L SOCS1 SOCS3 SP100 STAT1 STAT2 SUMO1 TPR TRIM14 TRIM2 TRIM21 TRIM22 TRIM25 TRIM26 TRIM3 TRIM31 TRIM35 TRIM38 TRIM45 TRIM46 TRIM5 TRIM62 TRIM68 TRIM8 TYK2 UBA52 UBA7 UBB UBC UBE2E1 UBE2L6 UBE2N USP18 VCAM1 XAF1
Column: 41467_2025_56493_MOESM3_ESM.xlsx-REACTOME_INTERFERON_SIGNALING-SYMBOL

Genes (31): ACKR2 ACKR4 CCL2 CCL20 CCL22 CCL28 CCL3L1 CCL5 CCR10 CCR2 CCR4 CCR5 CCR6 CCR7 CCR8 CCR9 CCRL2 CX3CL1 CXCL1 CXCL13 CXCL16 CXCL3 CXCL5 CXCL8 CXCR2 CXCR3 CXCR4 CXCR5 CXCR6 XCL1 XCL2
Column: 41467_2025_56493_MOESM3_ESM.xlsx-REACTOME_CHEMOKINE_RECEPTORS_BI-SYMBOL

Genes (739): ABAT ABCA7 ABCB1 ABCC1 ABHD12 ABI3 ABRAXAS1 ACKR3 ACP5 ACTA2 ACTL6A ADA ADAM8 ADORA2A ADRA2A ADTRP AGER AGR2 AIDA AIM2 AKIRIN2 ALOX5 ALOX5AP AMFR ANKLE1 ANO6 ANXA1 AOAH AP1G1 APOBEC3F APOBEC3G APOE APP APPL2 AREL1 ARG2 ARHGEF2 ARL6IP5 ARRB2 ATAD5 ATF6 ATF6B ATG12 ATG5 ATM ATP2B4 ATP7A ATR ATXN3 AXIN2 BABAM1 BABAM2 BAD BAG5 BAG6 BAK1 BAX BCAP31 BCL2 BCL2L1 BCL2L11 BCL6 BCLAF1 BCR BFAR BID BIRC2 BIRC3 BMAL1 BMPR1A BRCC3 BTK C1QTNF3 CACTIN CADM1 CAMK2N1 CASK CASP4 CASP9 CCAR2 CCDC117 CCL3 CCL5 CCN2 CD200 CD200R1 CD226 CD27 CD28 CD34 CD44 CD81 CDK19 CDK9 CDKN2D CEACAM1 CEBPB CEBPG CERS2 CGAS CHCHD2 CHEK2 CLASP1 CLASP2 CLDN3 CLDN4 CLN3 CLNK CLOCK CNOT7 CNR1 CNR2 COCH COPS3 COPS5 CREBBP CRK CST7 CTSC CXCL12 CXCR4 CYBA CYREN DAB2IP DAGLB DCPH1 DDAH1 DDIT3 DDRGK1 DDT DDX11 DDX39B DDX5 DEK DHFR DHX58 DHX9 DIXDC1 DLG1 DMAP1 DMTN DNAJA1 DNAJB1 DNAJB6 DNAJB9 DNAJC2 DNAJC7 DNASE1 DTX3L DUSP1 DUSP10 DUSP16 DUSP22 DUSP3 DYRK1A DYRK3 EEF1E1 EGFR EIF2AK1 EIF2AK2 EIF2AK3 EIF2AK4 EIF4G1 ENDOG ENO1 ENPP4 EP300 EP400 EPC1 EPC2 EPHA4 EPHB2 EPPK1 ERAP1 ERCC1 ERCC4 ERCC6 ERCC8 ERN1 ERP29 ESR1 ETAA1 ETS1 EYA3 F2R F3 FAM168A FANCA FANCD2 FBLN5 FBXO4 FBXO5 FBXW7 FCGR2B FCN1 FEM1A FEM1B FERMT1 FERMT2 FFAR2 FFAR4 FGL2 FICD FIGNL1 FKTN FLNA FLT4 FMN2 FMR1 FOXA2 FOXM1 FOXO1 FOXO3 FOXP3 FURIN FUS FUT8 FYN GADD45A GADD45B GATA4 GBP5 GCH1 GFER GGT7 GHRL GIT1 GPATCH3 GPR37L1 GPS2 GPSM3 GPX4 GREM1 GRINA GRN GSK3B GSTP1 HAMP HAVCR2 HDAC3 HDAC6 HDGFL2 HEBP2 HERC5 HERPUD1 HEXIM1 HIPK2 HIPK3 HLA-DRB1 HLA-E HLA-F HLA-G HMGA2 HMGB1 HNRNPK HPSE HSF1 HSP90AA1 HSP90AB1 HSPA1A HSPA5 HSPB1 HTRA1 HTRA2 HYAL2 HYOU1 IER3 IFI16 IFI35 IGF1R IKBKB IKBKE IL12RB1 IL16 IL17RA IL1R1 IL23A IL23R IL2RA IL6ST INAVA ING2 ING3 ING4 INPP5F INSIG1 INSIG2 INSL3 IRF1 IRF3 IRF7 ISG15 ITCH ITGA2 ITGB1 JAK2 KAT5 KAT7 KDM1A KLF4 KLHL15 KLRD1 KLRK1 KMT5B KMT5C KREMEN1 LAMP1 LANCL1 LDLR LETM1 LGALS1 LGALS9 LILRA2 LILRB1 LMNA LPCAT3 LRIG2 LRRK2 LRSAM1 LTA LTBR LYAR LYN MAD2L2 MAGEF1 MAGI3 MANF MAP2K1 MAP2K7 MAP3K10 MAP3K20 MAP3K5 MAP4K2 MAP4K4 MAPK1 MAPK3 MAPK7 MAPK8IP1 MAPKAP1 MAPKAPK2 MAPKBP1 MAPT MARVELD3 MAS1 MAVS MBIP MBTD1 MBTPS2 MCL1 MCPH1 MDFIC MDK MDM2 MEAF6 MEAK7 MECOM MED1 MEN1 METTL3 MGLL MGMT MGST2 MICA MICB MICU1 MID1 MIF MKRN2 MMP12 MMS19 MORF4L2 MRGBP MRNIP MTURN MUL1 MVK MYC MYD88 N4BP1 NACC2 NAPEPLD NBR1 NCF1 NCK1 NCK2 NCOA7 NCOR1 NDEL1 NDFIP1 NECTIN2 NEK4 NEK6 NFE2L2 NFKB1 NFKBIA NFKBIZ NINJ1 NKG7 NLRC3 NLRP1 NLRP12 NLRX1 NMI NOD1 NOD2 NOL3 NONO NPAS2 NPLOC4 NPM1 NR1D1 NR1D2 NR1H2 NSD2 NSMCE1 NSMCE4A NT5E NUPR1 OAS1 OAS3 OCLN OGG1 OPA1 OTULIN OXR1 P4HB PAFAH1B1 PAK1 PAK2 PARG PARK7 PARP1 PARP14 PARP3 PARP9 PAWR PAXIP1 PCBP2 PCNA PDCD10 PDE2A PDGFA PDX1 PHLDB2 PHLPP1 PIAS4 PIGBOS1 PIK3AP1 PIK3CB PIK3CG PIK3R1 PINK1 PJA2 PLA2G2D PLA2R1 PLAT PLCB1 PLCG1 PLCG2 PLSCR1 PMAIP1 PML PNKP PNPLA8 POGZ POLH POLR3C POLR3D POT1 PPARA PPARD PPARG PPIA PPM1B PPP1R15A PPP1R15B PPP3CA PPP4C PPP4R3B PQBP1 PRDX2 PRKCD PRKCE PRKDC PRMT1 PSMB4 PSMD10 PSPC1 PTEN PTGER4 PTGES PTGIS PTK2 PTK2B PTPN11 PTPN2 PTPN22 PTPN6 PTPRC PTPRF PTTG1IP PVR PYCARD PYHIN1 RABGEF1 RAD52 RAD9A RADX RAET1E RAP2A RASGRP1 RASSF2 RB1 RBBP8 RBM14 REG3A RELL1 RELL2 REST RFWD3 RHBDD3 RHBDF2 RICTOR RIF1 RIGI RIOK3 RIPK1 RIPK2 RMI2 RNF125 RNF13 RNF168 RNF183 RNF185 RNF216 RNF26 RNF31 RNF8 RNFT1 RNFT2 ROCK2 RORA RPA2 RPL26 RREB1 RSL1D1 RUVBL1 RUVBL2 SAMHD1 SCIMP SDCBP SEC14L1 SELENOK SELENON SEMA4C SEMA7A SERINC3 SERPINB9 SERPINE2 SERPINF1 SESN1 SESN2 SESN3 SETD4 SETD6 SETMAR SGTA SH2B3 SH2D1A SH3RF2 SH3RF3 SHARPIN SHLD1 SHLD2 SHLD3 SHPK SIN3A SIRT1 SIRT2 SIRT6 SKIL SLAMF1 SLAMF6 SLC12A2 SLC15A4 SLC25A23 SLC38A2 SLC7A11 SLF1 SLF2 SMAD3 SMCHD1 SMG1 SMOC2 SMYD2 SNX4 SOCS1 SOCS5 SOD1 SOD2 SOX4 SPATA2 SPI1 SPIDR SPIRE1 SPIRE2 SPP1 SRC SRSF6 STAT1 STAT2 STAT5B STK24 STK25 STK26 STK3 STK39 SYK SYT11 TAF9B TAOK2 TARBP2 TBK1 TERF2 TERF2IP TFIP11 TFPI TGFBR3 THBS1 THOC1 THOC5 TIGAR TIMELESS TIPE2 TIRAP TKFC TLR3 TLR6 TLR7 TMBIM6 TMEM161A TMEM259 TMEM33 TNFAIP3 TNFRSF11A TNFRSF12A TNFRSF1A TNFRSF1B TNFSF4 TOMM70 TP53 TP53BP1 TRADD TRAF1 TRAF2 TRAF3 TRAF6 TRAP1 TRIAP1 TRIM21 TRIM28 TRIM32 TRIM38 TRIM41 TRIM5 TRIM56 TRIM62 TRIP12 TRRAP TSPAN32 TSPAN8 TTLL12 TXK TXNDC12 TYRO3 TYROBP UBE2K UBE2N UBE2V1 UBE2V2 UBQLN1 UBQLN2 UBR5 UCN UFD1 UFL1 UIMC1 UNC5CL USF1 USP13 USP14 USP15 USP19 USP25 USP27X USP47 VAMP3 VAMP7 VAMP8 VASH1 VAV1 VEGFA VIL1 VNN1 VPS13C WAS WDR48 WDR76 WFDC1 WRAP53 WRNIP1 XBP1 XCL1 XDH XIAP XRCC1 XRCC6 YBX1 YBX3 YEATS4 YTHDF2 YTHDF3 ZBP1 ZBTB7B ZC3H12A ZCCHC3 ZCWPW1 ZFP36 ZKSCAN3 ZMPSTE24 ZMYND11 ZNF277 ZNF365 ZNF385A ZNF622 ZNF675 ZNFX1 ZP3 ZYX
Column: 41467_2025_56493_MOESM4_ESM.xlsx-GOBP_REGULATION_OF_RESPONSE_TO-SYMBOL

Genes (42): ADA BAK1 BAX BCL10 BCL2 BCL2L11 CAMLG CASP3 CORO1A DNAJA3 DOCK10 DOCK11 FOXP3 GPR174 IL2RA JAK3 LAT LGALS9 LYN MIF P2RX7 PKN1 PMAIP1 PPP2R3C PPP3CB RC3H1 RC3H2 RIPK3 SIT1 SKIL SLC39A3 SLC40A1 SOS1 SOS2 SPNS2 STAT5B TCIRG1 TNFAIP3 TNFRSF13B TNFSF14 TSC22D3 ZC3H8
Column: 41467_2025_56493_MOESM4_ESM.xlsx-GOBP_LYMPHOCYTE_HOMEOSTASIS-SYMBOL

Genes (736): ABCB10 ACIN1 ACVR1B ACVR2A ADA ADAM10 ADAM17 ADAM8 ADCY7 ADORA2A ADTRP AGER AHR AIM2 AKIRIN1 AKIRIN2 ALPK1 AMBRA1 ANKRD17 ANO6 ANXA1 AP1G1 AP3B1 AP3D1 APOE APP APPL2 AQP3 ARG2 ARID5A ARNT ARRB2 ATAD5 ATG5 ATM BAD BAG6 BANK1 BAX BCL10 BCL2 BCL6 BCR BIRC2 BIRC3 BLK BLNK BLOC1S3 BLOC1S6 BPIFB1 BRD1 BST2 BTK BTN2A1 BTN2A2 BTN3A2 BTN3A3 C2 C5AR1 C5AR2 C7 CACNB3 CACTIN CADM1 CALR CAMK1D CASP3 CBFB CBLB CCDC88B CCL20 CCL25 CCL28 CCL3 CCL4 CCL5 CCR6 CD19 CD200 CD200R1 CD22 CD226 CD24 CD244 CD247 CD27 CD274 CD276 CD28 CD300A CD320 CD38 CD4 CD46 CD48 CD5 CD55 CD59 CD6 CD68 CD70 CD79A CD79B CD81 CD83 CD84 CD8A CD8B CD8B2 CD99 CD99L2 CDC73 CDKN1A CEACAM1 CEBPB CFP CGAS CIB1 CLNK CLPB CLPTM1 CMTM3 CNOT4 CNOT7 CNR1 CNR2 COCH COL3A1 COLEC12 CORO1A CREB1 CREBBP CRK CRKL CSF1 CSF3R CSK CST7 CTLA4 CTR9 CTSC CTSH CTSS CUEDC2 CXCL12 CXCR3 CYBA DAB2IP DAPK2 DCAF15 DDT DDX21 DDX3X DDX60 DENND1B DGKZ DHPS DHX36 DHX58 DHX9 DLG1 DLG5 DNAJA3 DNAJB9 DNASE1 DNASE2 DNM1L DOCK8 DPP4 DUSP1 DUSP10 DUSP22 DUSP3 EFNB1 EIF2AK4 EIF2B1 EIF2B2 EIF2B3 EIF2B5 EIF6 ENTPD7 EP300 EPG5 EPHB2 ERAP1 ERBB2 ERBIN ERMAP ESR1 ESRRA ETS1 EVI2B EXOSC6 FANCA FANCD2 FAXDC2 FBXO38 FBXW7 FCER2 FCGR2B FCHO1 FCN1 FCRL3 FER FERRY3 FFAR2 FGL2 FKBP1A FLOT1 FLOT2 FN1 FOS FOXO3 FOXP3 FSTL3 FURIN FUT4 FYB1 FYN FZD5 GAB2 GABPA GAS6 GATA6 GBP1 GBP5 GCSAM GFER GFI1 GFI1B GLMN GPATCH3 GPI GPNMB GPR137 GPR137B GPR171 GPR18 GPR183 GPS2 GPSM3 GRAMD4 GREM1 GRN HAMP HAVCR2 HAX1 HCLS1 HCST HES1 HEXIM1 HFE HHLA2 HLA-DMA HLA-DOB HLA-DPA1 HLA-DPB1 HLA-DQA1 HLA-DRB1 HLA-E HLA-F HLA-G HMCES HMGB1 HMGB3 HMOX1 HSF1 HSP90AA1 HSP90AB1 HSPA1A HSPA1B HSPD1 HSPH1 ICOS ICOSLG ID2 IFI16 IFI35 IFIH1 IGF2 IGFBP2 IGLL1 IHH IKBKB IKBKE IL12RB1 IL18R1 IL1R1 IL23A IL23R IL27RA IL2RA IL4R IL6R IL6ST IL7R INAVA IRAK1 IRAK2 IRAK4 IRF1 IRF3 IRF4 IRF7 IRS2 ISG15 ITCH ITGA2 ITGA4 ITGB2 ITK ITPKB JAK2 JAK3 JAM2 KAT2A KAT7 KCNN4 KIT KLF10 KLHL6 KLRD1 KLRK1 KMT5B KMT5C L3MBTL1 LAMP1 LAT LAT2 LAX1 LCK LCP2 LDB1 LDLR LEF1 LEO1 LGALS1 LGALS3 LGALS9 LGMN LGR4 LILRA2 LILRB1 LILRB3 LIMK1 LPXN LRCH1 LRRC14 LRRK2 LTA LY96 LYAR LYN MAD1L1 MAD2L2 MALT1 MAP2K4 MAP2K6 MAP2K7 MAP3K1 MAPK1 MAPK10 MAPK3 MAPK8 MAPK8IP1 MAPK9 MAPKAPK2 MAVS MCU MDK MED1 MEIS2 METTL3 MFAP4 MIA3 MICA MICB MIF MIMS2 MKRN2 MMP12 MMP14 MOSPD2 MPP1 MR1 MS4A1 MS4A2 MSH2 MSN MTURN MTUS1 MUL1 MYB MYC MYD88 MYO18A MYO1G MYSM1 N4BP1 NBL1 NCF1 NCK1 NCK2 NCR3LG1 NDFIP1 NECTIN2 NF1 NFATC2 NFE2L2 NFKBIA NFKBID NFKBIL1 NFKBIZ NINJ1 NKAP NLRC3 NLRX1 NMI NOD1 NOD2 NONO NOTCH2 NPLOC4 NR1D1 NR1H2 NSD2 OAS1 OAS3 OASL OLFM4 OTUD4 OTULIN OXSR1 P2RX4 P2RX7 P4HTM PAF1 PAG1 PAK1 PAK2 PARK7 PARP14 PARP3 PARP9 PAWR PAXIP1 PCID2 PCK1 PDCD1 PDE4B PDE4D PDE5A PDPK1 PELI1 PHB2 PHLPP1 PHPT1 PIANP PIAS3 PIBF1 PIGR PIK3AP1 PIK3CA PIK3CB PIK3R1 PITHD1 PJA2 PKN1 PLA2G2D PLCB1 PLCG1 PLCG2 PLCL2 PLD2 PLPP6 PLSCR1 PNP POLR3C POLR3D PPARG PPARGC1B PPP2R3C PPP3CB PQBP1 PRDX2 PRELID1 PRKAR1A PRKCA PRKCD PRKCE PRKCH PRKCQ PRKCZ PRKDC PRMT1 PRMT6 PRNP PRXL2A PSMB4 PSPC1 PTAFR PTGER4 PTK2 PTK2B PTPN11 PTPN2 PTPN22 PTPN6 PTPRC PTPRJ PUM1 PUM2 PURB PVR PVRIG PYCARD PYHIN1 RAB11FIP2 RABGEF1 RAC1 RAET1E RARA RARG RASAL3 RASGRP1 RASSF2 RB1 RBCK1 RBFOX2 RBM14 RBM15 RC3H1 RC3H2 RCOR1 RFTN1 RGCC RHBDD3 RHBDF2 RHOA RHOG RIF1 RIGI RIN3 RIOK3 RIPK1 RIPK2 RIPK3 RIPOR2 RNF125 RNF185 RNF31 RNF41 RORA RSAD2 RTN4 RUNX3 S100A14 SAMHD1 SAMSN1 SARM1 SART1 SASH3 SCIMP SCIN SDC4 SEC14L1 SELENOK SEMA7A SERPINB9 SH2D1A SH3KBP1 SHLD1 SHLD2 SHLD3 SHPK SIAE SIN3A SIRPG SIRT1 SIT1 SKAP1 SKIC8 SLA2 SLAMF1 SLAMF6 SLC11A1 SLC15A4 SLC39A10 SLC7A1 SLC7A11 SLC8B1 SLC9B2 SMAD3 SMAD7 SNX4 SOCS1 SOCS5 SOD1 SOS1 SOS2 SOX12 SOX13 SOX4 SOX9 SPG21 SPHK2 SPI1 SPN SPNS2 SPPL2A SPPL2B SRC STAT1 STAT2 STAT3 STAT5B STAT6 STK10 STK39 STOML2 STX4 STX7 STXBP1 STXBP2 SUPT6H SWAP70 SYK SYT11 TAPBP TARM1 TBC1D10C TBK1 TBX21 TCF7 TCTA TEC TESPA1 TFE3 TFRC TGFB1 THBS1 THEMIS THEMIS2 THOC1 TICAM1 TIFA TIGIT TIPE2 TIRAP TKFC TLR3 TLR6 TLR7 TMBIM6 TMEM102 TMEM131L TMEM176B TMIGD2 TNFAIP3 TNFRSF13B TNFRSF14 TNFRSF18 TNFRSF1B TNFRSF21 TNFSF13 TNFSF14 TNFSF4 TNFSF8 TNIP2 TOMM70 TOX TP53BP1 TRAF2 TRAF3 TRAF6 TRIM21 TRIM25 TRIM27 TRIM41 TRIM5 TRIM56 TRIM62 TRPM4 TSC22D3 TSPAN32 TTLL12 TXK TYRO3 TYROBP UBASH3A UBE2K UBE2N UBQLN1 UFD1 UNC13D UNC93B1 USP15 USP27X VAMP3 VAMP7 VAMP8 VAV1 VAV2 VAV3 VEGFA VEGFB VNN1 VSIR WAS WASL WDFY1 XBP1 XCL1 XCL2 XIAP XRCC6 YTHDF1 YTHDF2 YTHDF3 ZBP1 ZBTB1 ZBTB16 ZBTB46 ZBTB7B ZC3H12A ZC3H8 ZCCHC3 ZFP36 ZFP36L2 ZFPM1 ZMIZ1 ZNF335 ZNF580 ZNF675 ZNFX1 ZP3
Column: 41467_2025_56493_MOESM4_ESM.xlsx-GOBP_REGULATION_OF_IMMUNE_SYSTE-SYMBOL

Genes (49): BMP1 CCL20 CCL22 CCL25 CCL28 CCL3 CCL4 CCL5 CD70 CKLF CMTM3 CMTM8 CSF1 CXCL12 CXCL16 CXCL5 FAM3C FLT3LG GDF11 GDF15 GPI GREM1 GRN HMGB1 IL16 IL19 IL1RN IL23A IL32 LTA LTB MIF NAMPT SCG2 SCGB3A1 SPP1 TGFB1 TIMP1 TNFSF12 TNFSF13 TNFSF14 TNFSF15 TNFSF4 TNFSF8 VEGFA WNT10A WNT9A XCL1 XCL2
Column: 41467_2025_56493_MOESM4_ESM.xlsx-GOMF_CYTOKINE_ACTIVITY-SYMBOL

Genes (21): ACKR3 CCL20 CCL22 CCL25 CCL28 CCL3 CCL4 CCL5 CCR4 CCR5 CCR6 CCR9 CXCL12 CXCL16 CXCL5 CXCR2 CXCR3 CXCR4 CXCR5 XCL1 XCL2
Column: 41467_2025_56493_MOESM4_ESM.xlsx-REACTOME_CHEMOKINE_RECEPTORS_BI-SYMBOL

Genes (40): ABCE1 BST2 GBP2 HLA-C HLA-E HLA-F HLA-G IFI35 IFI6 IFIT3 IFIT5 IFITM1 IFNAR1 IP6K2 IRF1 IRF2 IRF3 IRF4 IRF6 IRF7 IRF8 IRF9 ISG15 ISG20 MX1 MX2 OAS1 OAS2 OAS3 OASL PSMB8 PTPN11 PTPN6 RNASEL RSAD2 SAMHD1 SOCS1 STAT1 STAT2 XAF1
Column: 41467_2025_56493_MOESM4_ESM.xlsx-REACTOME_INTERFERON_ALPHA_BETA-SYMBOL

Paper: PMC11839950 (part 2 of 2)
